Paper: PMC7358438
Gene lists read by software from the paper's tables and supplementary files (Rummagene). Names were converted to human gene symbols, whatever the organism studied; row order is not kept.

Column: fnins-14-00684.nxml--ALS_Loci_number
Caption: broadening the range of diseases that we see associated with variants in these genes (**Table 2**)  Clinical phenotypes also associated with ALS and FTD related genesCHCHD1SQSTM1TBK1SOD1ALS2SETXSPG11FUSVAPBFIG4OPTNATXN2VCPSIGMAR1hnRNPA1NEK1KIF5A
Genes (25): ALS2, ANG, ANXA11, C9orf72, CCNF, CHCHD10, CHMP2B, FIG4, FUS, HNRNPA1, KIF5A, MATR3, NEK1, OPTN, PFN1, SETX, SIGMAR1, SOD1, SPG11, SQSTM1, TARDBP, TBK1, TUBA4A, UBQLN2, VAPB

Column: fnins-14-00684.nxml--Gene
Genes (31): ALS2, ANG, ANXA11, ATXN2, C9orf72, CCNF, CHCHD10, CHMP2B, ERBB4, FIG4, FUS, GLT8D1, GRN, KIF5A, MAPT, MATR3, NEK1, OPTN, PFN1, SETX, SIGMAR1, SOD1, SPG11, SQSTM1, TARDBP, TBK1, TBP, TUBA4A, UBQLN2, VAPB, VCP

Column: fnins-14-00684.nxml--ALS_loci
Genes (15): ALS2, CHCHD10, FIG4, FUS, HNRNPA1, KIF5A, NEK1, OPTN, SETX, SIGMAR1, SOD1, SPG11, SQSTM1, TBK1, VAPB

Column: fnins-14-00684.nxml--Gene_name
Genes (16): ALS2, ATXN2, CHCHD1, FIG4, FUS, KIF5A, NEK1, OPTN, SETX, SIGMAR1, SOD1, SPG11, SQSTM1, TBK1, VAPB, VCP
